Gene lists read by software from the paper's tables and supplementary files (Rummagene). Names were converted to human gene symbols, whatever the organism studied; row order is not kept.

Genes (28): AR, ELF3, ETV4, FOXE1, GBX2, HMGA1, HOXA13, IRX1, IRX4, LHX4, MECOM, PAX6, PLAG1, POU2F2, RARB, SALL4, SIM1, TBX4, TFAP2C, TFEB, TRPS1, UPP1, ZNF253, ZNF275, ZNF43, ZNF492, ZNF69, ZSCAN31
Column: 41419_2025_8392_MOESM11_ESM.xlsx-Sheet1-Unnamed_2

Genes (27): AR, ELF3, ETV4, FOXE1, GBX2, HMGA1, HOXA13, IRX1, IRX4, LHX4, MECOM, PAX6, PLAG1, POU2F2, RARB, SALL4, SIM1, TBX4, TFAP2C, TFEB, TRPS1, ZNF253, ZNF275, ZNF43, ZNF492, ZNF69, ZSCAN31
Column: 41419_2025_8392_MOESM11_ESM.xlsx-Sheet1-Unnamed_3

Genes (26): BACH2, BNC2, ELF3, FOXA1, GLI1, HLF, MECOM, NFATC4, RUNX3, SAMD11, SIM1, TRPS1, TSHZ1, TSHZ2, ZFPM2, ZNF154, ZNF418, ZNF43, ZNF469, ZNF486, ZNF501, ZNF572, ZNF618, ZNF626, ZNF83, ZNF93
Column: 41419_2025_8392_MOESM11_ESM.xlsx-Sheet1-Unnamed_7; 41419_2025_8392_MOESM11_ESM.xlsx-Sheet1-Unnamed_8

Genes (20): ATF3, DLX2, DLX3, FOSB, GATA3, HES2, HSFX4, ID2, KLF4, MAFF, NHLH1, NKX1-2, NKX2-5, NR4A2, SNAI1, UPP1, ZGLP1, ZNF296, ZNF418, ZNF425
Column: 41419_2025_8392_MOESM11_ESM.xlsx-Sheet1-Unnamed_13

Genes (19): ATF3, DLX2, DLX3, FOSB, GATA3, HES2, HSFX4, ID2, KLF4, MAFF, NHLH1, NKX1-2, NKX2-5, NR4A2, SNAI1, ZGLP1, ZNF296, ZNF418, ZNF425
Column: 41419_2025_8392_MOESM11_ESM.xlsx-Sheet1-Unnamed_14

Genes (23): BNC2, FOXN3, FOXO1, GLI2, GLI3, GLIS3, IKZF2, IRF2, KLF12, MITF, NR6A1, PLAG1, RFX3, SIM1, SMAD6, THRB, TOX2, ZFAT, ZFPM2, ZNF362, ZNF438, ZNF608, ZNF618
Column: 41419_2025_8392_MOESM11_ESM.xlsx-Sheet1-Unnamed_18; 41419_2025_8392_MOESM11_ESM.xlsx-Sheet1-Unnamed_19

Genes (30): FOXE1, GLIS3, HIVEP3, HOXC8, JARID2, KLF12, MECOM, MITF, NFIA, PAX6, PLAG1, PRDM5, SCX, SOX15, TFAP2C, THRB, TRPS1, UPP1, ZFAT, ZFHX3, ZHX2, ZNF253, ZNF257, ZNF277, ZNF43, ZNF492, ZNF556, ZNF681, ZNF711, ZNF730
Column: 41419_2025_8392_MOESM11_ESM.xlsx-Sheet1-Unnamed_24

Genes (29): FOXE1, GLIS3, HIVEP3, HOXC8, JARID2, KLF12, MECOM, MITF, NFIA, PAX6, PLAG1, PRDM5, SCX, SOX15, TFAP2C, THRB, TRPS1, ZFAT, ZFHX3, ZHX2, ZNF253, ZNF257, ZNF277, ZNF43, ZNF492, ZNF556, ZNF681, ZNF711, ZNF730
Column: 41419_2025_8392_MOESM11_ESM.xlsx-Sheet1-Unnamed_25

Genes (26): EBF4, FOXA1, HLF, HLX, HOXC9, IRX4, MAFB, NFATC4, OSR1, POU6F1, RUNX3, SNAI2, TUB, ZFP92, ZNF215, ZNF239, ZNF470, ZNF486, ZNF568, ZNF626, ZNF667, ZNF829, ZNF83, ZNF844, ZNF93, ZSCAN18
Column: 41419_2025_8392_MOESM11_ESM.xlsx-Sheet1-Unnamed_29; 41419_2025_8392_MOESM11_ESM.xlsx-Sheet1-Unnamed_30

Genes (9): AKR1C3, APBB1IP, DIAPH2, G6PD, MPP1, NUPR1, PROS1, TMEM47, TRPS1
Column: 41419_2025_8392_MOESM12_ESM.xlsx-Sheet1-Unnamed_1

Genes (20): ALDH2, C2CD3, CCDC148, CD40, CFAP263, CILP2, CLGN, COTL1, CYP24A1, ELOVL2, ENPP1, F2RL2, FST, GPRC5C, KIF5C, LYPD6, NRG1, RAB6B, UBASH3B, ZNF711
Column: 41419_2025_8392_MOESM12_ESM.xlsx-Sheet1-Unnamed_2

Genes (11): ALDH2, ANKRD1, EPDR1, FRAS1, GDF15, HOXC8, MECOM, NRG1, RAB39B, TMEM47, ULBP1
Column: 41419_2025_8392_MOESM12_ESM.xlsx-Sheet1-Unnamed_3

Genes (32): ADAMTS1, CCDC3, CDKN1C, CELF2, CNKSR1, COCH, COL6A1, CTSF, DCLK1, DMBT1, DUSP4, DUSP6, FCGRT, FSCN1, FUT4, FZD6, GALC, GPX3, GRAMD1B, INA, KRT17, KRT81, MYO5C, PTGES, SLFN13, SMOC1, SPON2, SVEP1, TMEM98, TXNIP, WNT3, ZNF239
Column: 41419_2025_8392_MOESM12_ESM.xlsx-Sheet1-Unnamed_4

Genes (26): C19orf33, CAPG, CPS1, CXXC1, CYP1B1, ETHE1, GALC, GSPT2, ITGB4, KCNK6, KRT17, LAMC2, LGALS3, LSR, LTBP2, MEGF6, MSLN, NGEF, PCSK9, RHOB, SEMA3B, SETD6, SPON2, STMN3, SVEP1, TXNIP
Column: 41419_2025_8392_MOESM12_ESM.xlsx-Sheet1-Unnamed_5

Genes (23): ADAMTS1, CCDC3, CELF2, COL4A1, COL5A2, COL6A1, CYP1B1, EIF4E3, GFPT2, GSPT2, HSPA12A, IGFBP3, INA, KLF4, MAFB, MEGF6, MEST, MSLN, NGEF, RUNX3, SLC2A3, SVEP1, TMEM98
Column: 41419_2025_8392_MOESM12_ESM.xlsx-Sheet1-Unnamed_6

Paper: PMC12824275
